Paper: PMC10539660
Gene lists read by software from the paper's tables and supplementary files (Rummagene). Names were converted to human gene symbols, whatever the organism studied; row order is not kept.

Column: DataSheet_1.docx-0-Gene_symbol
Caption: controls calculated using the 2−ΔΔCT method normalized to GAPDH. Primer sequences are provided in **Supplementary Table 1**  Click here for additional data file
Genes (6): GAPDH FIS1 OAS1 BNIP3 ISG15 BNIP3L
